Paper: PMC10245122 (part 1 of 4)
Gene lists read by software from the paper's tables and supplementary files (Rummagene). Names were converted to human gene symbols, whatever the organism studied; row order is not kept.

Column: mmc7.xlsx-Conserved_PEIs_hg38-Unnamed_3
Caption: Supplementary Table 7
Genes (376): AAAS, ABCA1, ACBD4, ACBD6, ACTN4, ACTR1A, ADAMTS1, ADAMTS15, ADCY6, ADM, ADRB2, AFAP1L1, AFF1, AHCYL1, AMHR2, AMOTL2, AMPD2, ANAPC13, ANAPC16, ANTXR1, APOA2, APP, AQP6, ARAP3, ARF6, ARHGAP26, ARHGAP42, ARHGDIB, ARHGEF12, ARHGEF37, ARID1A, ARMC12, ARMC2, ARRDC3, ATG16L2, ATXN7L3, B4GALNT3, BAK1, BARX2, BCL6, C1QL4, C1orf105, C3orf49, CA14, CACNA1G, CAPG, CARMIL2, CASQ2, CAV1, CAVIN1, CBX5, CCDC80, CCL2, CCN2, CCN6, CCR7, CCT3, CD164L2, CD9, CDH24, CDO1, CDX1, CEBPA, CEBPG, CEP120, CEP55, CEP63, CFAP100, CHRM4, CISH, CITED2, CLIC4, COG4, COL12A1, COL1A1, COL3A1, COPZ2, CORO6, CPED1, CPNE5, CREBL2, CSNK1A1, CSTPP1, CTTNBP2NL, CYP26B1, DBN1, DDIT4, DDX41, DELE1, DHRS1, DHX8, DIP2B, DLG1, DLX3, DNAJB4, DNAJC27, DPCD, DPH1, DRC10, DRC8, DTL, DUSP6, EBF1, EBF2, ECHDC3, EEF2K, EGR1, ELOVL3, EMX2, EPAS1, EPHB3, ERRFI1, ESPL1, ETV4, ETV6, EVX2, EXT1, F3, FAM91A1, FCHSD2, FCRL6, FERMT2, FGD6, FGL1, FMNL3, FOS, FOSL2, FZD4, FZD5, FZD7, GAD1, GADD45A, GADD45G, GASK1B, GBF1, GDF11, GDF5, GFAP, GHRH, GLS2, GLTPD2, GPAT3, GPCPD1, GPR3, GPRC5B, GRN, GSK3B, HAS3, HBEGF, HES3, HIF1A, HMGXB3, HNF1A, HNRNPU, HOXB5, HOXB6, HOXB8, HOXB9, HOXC10, HOXC11, HOXC4, HOXC6, HOXD10, HOXD3, HOXD9, HSPG2, HTR3A, ID3, IFNLR1, IL9, INHBB, INPP5K, INTS7, IQCH, IRF1, ITGA6, ITIH2, ITPK1, KCNC4, KCNJ2, KCNN3, KCTD15, KIF3C, KIRREL1, KLF10, KLF15, KLF3, KLF9, KMT2D, KRAS, KRT85, LAMA4, LBX1, LDHD, LECT2, LIMCH1, LRFN1, LRP4, LRRC32, LSG1, LUM, LY6G5C, MANF, MAP2K6, MAP3K5, MAPKBP1, MAT2A, MCU, MED13L, MEOX1, MERTK, MEX3A, MICAL2, MMS19, MRPL51, MRPS18A, MTCL1, MTCL2, MTFR1L, MXD1, MYO1D, MYOF, MYOZ1, MYOZ3, NCAPD2, NCOA7, NDRG1, NEIL2, NEK9, NFAT5, NFKB2, NHEJ1, NHLRC2, NIPAL3, NOP9, NPR2, NR1I3, NR4A1, NTN1, NTN4, NXPH3, OAZ2, OLFML2B, OPTC, P3R3URF, PCBP4, PCDH1, PCDH12, PCM1, PDGFB, PDLIM5, PHLDA1, PHLPP1, PIGV, PIK3C2B, PIM1, PITX3, PLA2G4E, PLAU, PLCD3, PLD2, PLK2, PLXNA2, POC1B, POLR3E, POU2F3, PPARD, PPP1CB, PPP1R3C, PPP2R5A, PPTC7, PRMT9, PROX2, PRRC2A, PSMD12, PTBP3, PTGER2, PTRH2, PXK, PXN, RAPGEF3, RARA, RBMS2, RCSD1, RHOB, RIPOR1, RITA1, RNF14, RPS6KL1, RPUSD4, RRBP1, RTN4RL1, S1PR3, SACK1C, SACM1L, SAMD4A, SCARA5, SCRN2, SEMA4C, SF3B3, SHISA2, SIK2, SIK3, SIRAL1, SLC16A11, SLC16A6, SLC25A39, SLC2A12, SLC35B1, SLC48A1, SLC4A9, SLC6A6, SLC7A10, SMAD6, SMARCC2, SMARCD1, SMUG1, SNAPC5, SNTB2, SNX18, SNX30, SORT1, SOST, SP6, SP7, SPA17, SPATA20, SPINK4, SPON1, SPRED2, SQLE, SRGAP1, SRXN1, STAT3, STIM1, STPG1, SUDS3, SUFU, TASOR, TBC1D23, TBX2, TGFBR2, TGM2, THBS1, THG1L, THTPA, TIMP3, TIPARP, TIPE2, TLCD5, TMEM242, TNFSF13, TOMM40L, TRIB1, TROAP, TSPAN1, TXNIP, TYW5, UBASH3B, VAX1, VEGFA, VEZF1, VEZT, WBP4, WDR59, WNK4, WNT11, WWC2, XTBD1, ZBTB16, ZC2HC1C, ZFHX2, ZNF319, ZNF609, ZNF706, ZWILCH

Column: mmc7.xlsx-Human_specific_PEIs-Unnamed_3; mmc4.xlsx-Genes_regulated_by_HS_PEIs-Table_S4_Gene_lists_associated_with_human-specific_A_compartments_TADs_and_PEIs
Caption: Supplementary Table 7
Genes (1461): A1CF, AAAS, AAMP, AAR2, AARS2, ABCA4, ABCC10, ABCC3, ABCD2, ABHD12B, ABHD13, ABHD16A, ABHD17B, ABHD4, ABRA, ABRACL, ACADS, ACBD3, ACBD6, ACOD1, ACTG2, ACTL7B, ACTN1, ACTR10, ACVR1B, ADAM15, ADAM23, ADAMTS1, ADAMTSL4, ADAT2, ADCY4, AFG2B, AGA, AGFG1, AGPS, AHCYL2, AHSG, AIFM3, AIPL1, AK5, AKAP1, AKAP11, AKT3, ALCAM, ALDH6A1, ALG2, ALOX12B, ALS2, AMFR, AMOTL2, ANAPC13, ANAPC4, ANGPTL3, ANKRD1, ANKRD13C, ANKRD33, ANKRD40, ANKRD52, ANKS1A, ANKS6, ANO6, ANTXR1, AP2M1, AP4S1, AP5M1, AP5S1, APEH, APIP, APOA4, APOBEC2, APPL1, APPL2, AQP6, ARAP3, AREL1, ARF5, ARF6, ARHGAP26, ARHGAP5, ARHGDIB, ARHGEF17, ARID2, ARID4A, ARIH2, ARL14EP, ARL3, ARL6IP5, ARMC2, ARMC3, ARMC8, ARMC9, ARMH1, ARMH3, ARPP21, ARSI, ARV1, ASAP3, ASF1A, ASIC3, ASIC4, ATF2, ATG16L2, ATG5, ATL2, ATM, ATP11B, ATP1A1, ATP2A3, ATP6V0B, ATP6V1A, ATP6V1B1, ATP6V1B2, ATPAF1, ATRAID, ATXN2L, B4GALT2, BAK1, BBOX1, BBS2, BCL11A, BCS1L, BEND6, BFSP1, BHLHA9, BLZF1, BMERB1, BMF, BMP2K, BMPR2, BNIP2, BORCS5, BPGM, BRINP3, BRIP1, C11orf71, C11orf91, C14orf39, C15orf62, C1QL4, C1orf146, C1orf50, C1orf87, C2orf69, C3orf49, C3orf52, C4orf33, C5orf15, C5orf22, C8orf34, C8orf89, C9orf72, CA13, CABP1, CACNA2D3, CADPS2, CALB2, CALHM1, CALHM3, CALHM4, CAPN2, CAPN3, CAPN7, CARD19, CARF, CARMIL2, CASD1, CASQ2, CATSPER3, CBLN3, CBX5, CC2D2A, CCDC158, CCDC174, CCDC181, CCDC51, CCDC80, CCDC90B, CCKAR, CCL22, CCN1, CCNH, CCRL2, CCT3, CCT8, CD109, CD164L2, CD180, CD19, CD2, CD27, CD28, CD302, CD72, CD74, CD79B, CD82, CDC123, CDC27, CDC42BPA, CDCP2, CDK7, CDKAL1, CDKL1, CDX1, CELF3, CELSR3, CENPK, CENPW, CEP162, CEP350, CEP55, CEP57L1, CEP63, CEP78, CEP83, CER1, CERS2, CERS6, CFAP20, CFAP263, CFAP45, CFAP97, CHCHD1, CHD1, CHGA, CHGB, CHRM4, CHRNA2, CHST11, CHST9, CIB4, CIMAP2, CIMIP7, CISH, CIT, CITED2, CLCN3, CLDN19, CLGN, CLIP4, CLK1, CLK2, CLRN2, CLSTN3, CLUH, CMC1, CMPK1, CMTM5, CMTR2, CNOT8, CNOT9, CNPY3, CNRIP1, COA4, COL1A1, COMMD9, COPA, COPB1, COPB2, COPG1, COPG2, COPS7B, COQ10A, COQ5, COQ6, CP, CPA4, CPB2, CPEB2, CPNE5, CPNE8, CPSF2, CREB1, CREB3, CREBL2, CRH, CRTAM, CRTC2, CRY1, CRYBG2, CSNK2A2, CSRNP1, CTCF, CTLA4, CTR9, CTSC, CTXN2, CUL3, CUL9, CUTA, CUTC, CYB5R1, CYP26B1, CYP27A1, CYP2U1, CYP39A1, CYP51A1, CYYR1, DAPK1, DAPK2, DCAF7, DCPH1, DCTD, DDHD1, DDX47, DDX50, DEFB113, DEFB124, DENND4A, DENND4B, DENND4C, DHDDS, DHH, DHRS1, DHX15, DIAPH3, DIPK2A, DLST, DLX1, DLX3, DLX4, DLX5, DLX6, DMBX1, DMRTA1, DMXL2, DNAAF11, DNAI1, DNAI4, DNAJC1, DNAJC17, DNASE1L3, DNER, DNMT3A, DNTT, DOP1A, DPCD, DPH1, DPH2, DPY19L1, DPYS, DRAM1, DRC11L, DRD3, DRD5, DRG1, DROSHA, DUSP29, DYM, DYNC1I2, DYNC1LI2, DYNLT5, DYRK4, DYSF, DYTN, E2F3, E2F5, E2F7, E2F8, ECD, ECHDC3, ECT2, ECT2L, EDEM2, EDIL3, EDN1, EFCAB12, EFR3A, EGR4, EHD3, EHF, EIF2A, EIF2B2, EIF2B4, EIF2B5, EIF3D, EIF4B, ELAVL2, ELOVL2, ELOVL3, ELP2, EMG1, EML5, EML6, ENAH, ENO4, ENOPH1, ENPP1, ENPP4, EOGT, EOMES, EPB41L4B, EPC2, EPHA3, EPHA8, EPYC, ERC2, ERGIC1, ERP29, ERP44, ERRFI1, ESCO2, ESF1, ESYT1, ETV3, ETV4, EVX2, EXD1, EXOC3L1, EXOSC9, EXT1, EXT2, EZH2, F12, FABP1, FAM110D, FAM13B, FAM227A, FAM227B, FAM229B, FAM76A, FAM76B, FAP, FASLG, FAT2, FBLN5, FBN1, FBXL3, FBXO28, FBXO32, FBXO38, FBXO40, FBXW4, FCHSD2, FCRLA, FDX1, FECH, FEZ2, FGB, FGF5, FGF8, FGF9, FGL1, FGL2, FGR, FHOD3, FIG4, FLACC1, FLAD1, FLNC, FLVCR2, FOXB2, FOXRED2, FRS3, FSCN3, FTO, FTSJ3, GAB1, GABRB2, GABRP, GAD1, GADD45G, GALNT18, GARIN2, GARRE1, GATA3, GATB, GATM, GBE1, GBF1, GCC1, GCSAM, GDAP1, GDF6, GDF7, GEMIN6, GIN1, GJD2, GLRB, GLS2, GMNN, GNA13, GNAI2, GNAT3, GNB2, GNB5, GNRH1, GOLGB1, GORAB, GPC6, GPD2, GPR137C, GPR155, GPR22, GPR33, GPR37, GPR61, GPR63, GPS2, GPSM3, GRAMD2B, GRHL3, GRK6, GRM2, GRSF1, GTF2H5, GTF3C3, GUCA2B, GUCY1B1, HABP4, HACD3, HADHA, HAL, HAO1, HARS2, HBEGF, HCN3, HCRT, HEATR1, HECA, HECTD2, HECTD3, HELQ, HEPHL1, HESX1, HIF1A, HKDC1, HMGCS2, HNRNPA2B1, HNRNPD, HNRNPH3, HOATZ, HOXC11, HOXC12, HOXC4, HOXC6, HOXD1, HOXD10, HOXD12, HPCAL4, HPS3, HRH4, HS1BP3, HS3ST2, HSD11B2, HSF5, HSPB8, HTR2B, HTR3A, HTR3B, HTRA1, HYAL1, HYAL2, HYPK, IBSP, IBTK, ICOS, IDE, IFI44, IFNG, IFNGR1, IFNLR1, IFTAP, IGDCC4, IGF1, IGF2BP2, IGFBP6, IGSF9, IL13, IL17B, IL1R2, IL22RA1, IL22RA2, IL23A, IL23R, IL25, IL5, IL7, ILDR1, ILDR2, INCA1, ING2, INHA, INHBA, INO80, INPP5J, INPP5K, INPPL1, INSRR, INTS13, INTS2, INTS3, INVS, IP6K2, IP6K3, IPO4, IPO5, IPPK, IQCH, IQGAP3, IRAG1, IRAK1BP1, IRF1, IRX6, ITGA4, ITGA5, ITGA8, ITGB7, ITGBL1, ITIH1, ITIH2, ITSN2, JARID2, KANK4, KAT14, KATNB1, KAZALD1, KCNA1, KCNC2, KCNC4, KCNE4, KCNH2, KCNH4, KCNJ2, KCNK10, KCNK3, KCNMB1, KCNQ4, KCNS2, KCTD21, KCTD3, KDM2A, KHDC4, KHNYN, KICS2, KIF11, KIF15, KIF1C, KIF2A, KIF2C, KIF5B, KIFBP, KITLG, KLC4, KLF10, KLF5, KLHDC10, KLHDC2, KLHDC3, KLHL24, KLHL32, KLHL38, KRAS, KRT7, KRT82, KRTCAP3, KSR2, LAMB2, LAMP5, LAMTOR2, LAMTOR3, LANCL1, LCLAT1, LCP2, LDB1, LDB2, LDLRAP1, LEP, LEPROTL1, LGI2, LGR5, LGR6, LHX5, LIAS, LIG4, LIN28B, LIN52, LIN54, LIPC, LIPH, LLPH, LMAN1, LPAR1, LPCAT2, LPIN1, LRATD1, LRBA, LRRC19, LRRC46, LRRC52, LRRC58, LRRC66, LRRC9, LRRN3, LRRTM2, LRTM2, LTA4H, LTBP1, LTBP2, LUM, LURAP1, LURAP1L, LY86, LYN, LYPLAL1, LYSET, LYSMD2, LZTS2, LZTS3, MACO1, MAEL, MAN1A1, MANF, MAP2K5, MAP3K12, MAP3K3, MAP7, MAPK8IP1, MARCKS, MARVELD2, MAT2B, MATN3, MBOAT4, MBTD1, MCFD2, MCMDC2, MCRS1, MCU, MDFIC, ME2, MED13L, MED30, MEF2D, MEPE, MET, METTL15, METTL21C, METTL25B, METTL3, MFAP3, MFSD6, MGP, MGST1, MICAL1, MICAL2, MIER1, MINDY1, MINDY4B, MINK1, MIPEP, MKKS, MLX, MMACHC, MMP16, MMRN2, MMS22L, MOB1B, MOB3C, MOCOS, MOXD1, MPDZ, MPL, MPPED2, MROH9, MRPL15, MRPL18, MRPL2, MRPL43, MRPL52, MRPS23, MSL1, MSL2, MSMP, MST1, MST1R, MSTN, MT4, MTERF2, MTNR1B, MTX2, MTX3, MXD1, MXI1, MYB, MYH10, MYH8, MYO10, MYO1C, MYOC, MYRFL, MYSM1, NAA15, NAA30, NAA35, NABP2, NADK2, NAXE, NBAS, NCAPG, NCKAP5L, NCOA6, NCOA7, NCSTN, NDE1, NDST1, NDST4, NDUFA12, NDUFAF5, NECTIN1, NEFL, NEIL3, NEK10, NEK4, NEK9, NELL1, NES, NEURL1B, NFE2, NFE2L3, NFKB1, NFKB2, NFYB, NHEJ1, NHLRC2, NINJ1, NIPAL2, NKIRAS2, NKTR, NKX2-8, NKX3-2, NME5, NOC3L, NOP9, NOS3, NOVA1, NPAS4, NPPC, NPR2, NR0B2, NR2C1, NR3C2, NR4A1, NR4A3, NRAP, NRBF2, NRIP3, NRP2, NRSN2, NSMCE4A, NT5C1A, NTF3, NTN1, NTSR2, NUP37, NUP54, NUP88, NYAP2, OAF, OBSL1, OCIAD2, OCLN, OGDHL, OLIG3, OLR1, OMA1, ONECUT2, OPALIN, OPN1SW, OPRM1, OSBP, OSBPL7, OSBPL9, OSR2, OTOF, OTUD4, OTULIN, P2RY13, P2RY6, P4HTM, PAK1IP1, PALMD, PAN2, PAQR7, PAQR9, PARPBP, PARVA, PAX4, PAX9, PBRM1, PCDH12, PCDH18, PCDH9, PCOLCE, PCSK7, PDCD11, PDCD4, PDE12, PDE1B, PDE5A, PDE6C, PDE6D, PDGFB, PDGFC, PDGFD, PDGFRB, PDGFRL, PDYN, PDZD7, PDZD8, PDZD9, PELI3, PENK, PEX3, PEX5L, PEX6, PFAS, PGM2L1, PHIP, PHTF1, PI4KB, PIANP, PIGV, PIH1D2, PIK3IP1, PIK3R1, PIK3R6, PITX3, PKD2, PKHD1, PLA2G2C, PLA2G3, PLA2G4F, PLAAT1, PLAC8L1, PLAU, PLCB2, PLCZ1, PLEKHA1, PLEKHA8, PLEKHH2, PLGRKT, PLK2, PLLP, PLOD2, PLXNB1, PLXND1, PMS1, PNISR, PNKD, PNLDC1, PNOC, POC1B, POFUT4, POLG2, POLH, POLQ, POLR2C, POP1, POP5, POPDC2, POU2AF3, POU3F3, PPARD, PPIC, PPIL6, PPM1G, PPM1H, PPME1, PPP1R12A, PPP1R16B, PPP1R1C, PPP1R42, PPP1R9A, PPP4R3B, PPWD1, PRADC1, PRDM14, PRDM8, PREPL, PRKAA2, PRKAB1, PRKAR2A, PRKG2, PROX2, PRPF4, PRR11, PRRX1, PRSS48, PRTG, PRUNE1, PSMB10, PSMD3, PSME3IP1, PTBP2, PTCH1, PTGER2, PTGR3, PTGS2, PTH1R, PTPN5, PTPN6, PTPRF, PTPRK, PTPRQ, PTPRU, PUM2, PURA, PUS7L, PXYLP1, QDPR, QKI, QRSL1, QSOX1, RAB25, RAB2B, RAB42, RAB43, RAB6A, RAB6B, RAB8B, RABEP2, RAD17, RAD21, RAD51B, RAG2, RANBP17, RANGRF, RAP1GAP, RAP1GAP2, RAP2A, RAP2B, RAPH1, RAVER2, RBM22, RBM45, RBM5, RBMS2, RBP4, RCVRN, RELCH, RELL1, RELT, REM1, REP15, REXO2, RFX6, RFX7, RGL2, RGS10, RGS18, RGS21, RGS9, RHBDD1, RHOV, RIPOR1, RITA1, RLF, RMND1, RNF10, RNF13, RNF14, RNF145, RNF214, RNF222, RNF25, RNF41, RNF6, RPAIN, RPE65, RPGRIP1L, RPP30, RPS6KA1, RPS6KL1, RRAD, RRAGD, RRP15, RSPO3, RSPRY1, RSU1, RTN4IP1, RTN4RL1, RTTN, RUBCN, RUFY3, RUSC1, RYBP, S100A1, S100A13, S100A4, SACK1B, SALL2, SAP25, SAP30L, SAPCD1, SARS1, SATB1, SATB2, SC5D, SCAF11, SCEL, SCG2, SCLT1, SCRN1, SCUBE3, SDC1, SDE2, SDHC, SDR42E1, SDSL, SEC23A, SEC31B, SECISBP2L, SEL1L3, SELENOF, SELENOM, SELENOT, SEMA3F, SEMA4D, SERAC1, SERINC4, SERPINB7, SERPINC1, SESN1, SETD2, SFR1, SFXN3, SGCE, SH2B1, SH2D5, SH3BGRL2, SH3BGRL3, SHF, SHISA5, SIAH2, SIDT1, SIDT2, SIGLEC1, SIGLEC15, SIM1, SIRAL1, SIRT5, SKOR2, SLC10A2, SLC12A1, SLC12A3, SLC12A4, SLC16A14, SLC19A2, SLC24A2, SLC24A4, SLC24A5, SLC25A11, SLC25A20, SLC25A27, SLC25A3, SLC25A35, SLC25A44, SLC26A5, SLC2A12, SLC30A10, SLC35C1, SLC35D1, SLC39A6, SLC43A2, SLC4A1, SLC4A3, SLC51B, SLC5A9, SLC6A11, SLC6A2, SLC6A7, SLC7A11, SLC9A2, SLC9A4, SLC9A9, SLCO2A1, SLCO4C1, SLF2, SLFNL1, SLIT1, SLITRK5, SLK, SLMAP, SLU7, SMAD5, SMAD6, SMAD7, SMARCC2, SMCO2, SMNDC1, SMO, SMTNL2, SMYD5, SNRNP40, SNRNP48, SNTN, SNX13, SNX17, SNX19, SNX22, SNX25, SNX27, SOAT2, SOD3, SOX14, SOX17, SP1, SP7, SPARCL1, SPATA17, SPATA46, SPEG, SPINT1, SPP1, SPRY2, SPRYD3, SPRYD4, SRCIN1, SRF, SRP9, SSMEM1, SSTR1, ST8SIA4, STAB1, STAM2, STARD7, STBD1, STEAP4, STING1, STK17B, STK31, STK32A, STK36, STMN2, STN1, STOX1, STRADA, STRIP1, STRIP2, STRN, STRN3, STT3A, STT3B, STXBP5, SUCO, SUDS3, SUV39H2, SYBU, SYDE2, SYNDIG1L, SYNGAP1, SYNJ1, SYT13, SYT6, TAF10, TAF2, TAF8, TARBP2, TBC1D23, TBC1D9, TBCCD1, TBX20, TBX3, TBX4, TCEA3, TCEANC2, TCF24, TCP1, TDP1, TEKT3, TENT5A, TERB1, TERF2, TET2, TEX30, TEX38, TEX47, TFAP2B, TFEB, TFG, TGFB2, TGFB3, TGM1, TGM2, TGM5, TGM7, THBS4, THTPA, TIGAR, TIMELESS, TIMMDC1, TIPARP, TLCD2, TLN1, TM9SF4, TMBIM1, TMC2, TMED8, TMEFF2, TMEM102, TMEM107, TMEM131L, TMEM132A, TMEM154, TMEM156, TMEM168, TMEM170B, TMEM178A, TMEM184B, TMEM184C, TMEM201, TMEM209, TMEM214, TMEM237, TMEM26, TMEM59, TMEM63B, TMEM68, TMEM74, TMEM9B, TMOD4, TMPRSS11D, TMPRSS11F, TMPRSS5, TMTC4, TNFRSF1A, TNIK, TNN, TOGARAM1, TOMM20L, TOMM6, TOR1AIP1, TOR1AIP2, TP53BP1, TPP1, TRA2B, TRAF3IP2, TRAIP, TRAK2, TRANK1, TRDMT1, TRIM35, TRIM44, TRIM63, TRIM8, TRIM9, TRIT1, TRPV1, TSHB, TSHR, TSPAN33, TSPAN5, TSPYL5, TTC13, TTC21B, TTC23L, TTC4, TTC7A, TUBA4A, TUBE1, TUBGCP4, TUFM, TULP3, TUT4, TUT7, TWF1, TWNK, TXNDC12, TXNDC16, TXNDC5, TYR, TYW3, TYW5, U2SURP, UBA3, UBA7, UBE2Q1, UBE2U, UBE3D, UBQLN4, UHRF2, UNC5B, UNC5CL, UNC80, USO1, USP1, USP21, USP24, USP33, USP37, USP38, USP43, USP48, USP49, USP50, USP6NL, UTP18, UTP23, VCPIP1, VIT, VPS13C, VPS37A, VPS39, VSIG2, VWA2, VWA3A, VWA8, VWC2L, WDR35, WDR55, WFIKKN2, WIPI1, WNT11, WNT16, WNT3, WNT7A, WNT9B, WSCD1, WTAP, XKR4, XKR6, XKR9, XPO1, XPO5, XRCC5, XTBD1, YAF2, YARS2, YTHDF2, ZBTB10, ZBTB41, ZBTB47, ZC2HC1C, ZDHHC21, ZDHHC22, ZFHX2, ZFYVE1, ZFYVE19, ZFYVE26, ZFYVE27, ZIC2, ZIC5, ZMAT2, ZMYM2, ZMYND12, ZNF106, ZNF282, ZNF318, ZNF319, ZNF503, ZNF513, ZNF518A, ZNF521, ZNF532, ZNF608, ZNF652, ZNF76, ZNF821, ZNF827, ZSCAN29, ZW10

Column: mmc4.xlsx-Genes_in_HS_A_compartment_state-Table_S4_Gene_lists_associated_with_human-specific_A_compartments_TADs_and_PEIs
Caption: Supplementary Table 4
Genes (194): ACTC1, ADAMTSL1, AFG2B, APBA1, AQR, ARGLU1, ARHGAP5, ATOSA, ATP5PF, AVEN, BMP4, BNC2, BPIFC, BRD10, CARNMT1, CCDC196, CD274, CDC27, CDIN1, CDKN2A, CDKN2B, CEMIP2, CER1, CFAP144, CFAP57, CFAP95, CLDN17, CLDN8, COCH, COXFA4L3, CRHR1, CTXN2, CYP19A1, DACH1, DAOA, DCT, DIAPH3, DIO2, DMRT1, DPH6, DUOX1, DUOX2, DUOXA1, DUOXA2, EBF1, EFNB2, ELAVL2, EMC7, EPB41L4B, FAM216B, FBN1, FBXO7, FGF14, FGF9, FLRT2, FMN1, FOXA1, FREM1, FUT8, GABBR2, GABPA, GALC, GATM, GJD2, GLDN, GLIS3, GNAQ, GNB5, GOSR2, GPC6, GPHN, GPR65, GREM1, GRIK1, HACD4, HS6ST3, HUNK, ITGB3, ITGBL1, KCNIP1, KCNK10, KLF12, KRTAP19-8, LCP2, LINGO2, LMO7, LPAR1, LRFN5, LRRN2, LURAP1L, MAMDC2, MAPT, MBIP, MDGA2, MEIS2, MICU2, MLLT3, MSANTD3, MTAP, MUSK, MYEF2, MYL4, MYO16, MYO5C, NALCN, NALF1, NANOGP8, NCAM2, NFASC, NKX2-1, NKX2-8, NPAS3, NR4A3, NRXN3, OBI1, OLFM4, ONECUT1, PABIR1, PALM2AKAP2, PAX9, PCDH17, PCDH8, PCDH9, PCSK5, PDCD1LG2, PGBD4, PIP5K1B, PLGRKT, PLPPR1, POU4F1, PPP3R2, PRIMA1, PRKD1, PRUNE2, PTPN21, PTPN3, PTPRD, PUM3, PYGO1, RANBP6, RASGRP1, RFK, RFX3, RGS6, RORB, RPRML, RRAGA, RTCB, RTN1, RYR3, SAMSN1, SAXO1, SCEL, SCFD1, SCG5, SH3GL2, SIAH3, SLC12A1, SLC24A2, SLC24A5, SLC25A21, SLITRK1, SLITRK5, SMARCA2, SORBS2, SPPL2C, SPRED1, STH, STX17, STXBP6, TEK, TEX10, TIMP3, TJP2, TLE1, TLE4, TMC1, TMCO5A, TMEFF1, TMEM215, TMEM252, TMPRSS15, TNFRSF19, TNFSF11, TRPM3, TTC6, VLDLR, WNT3, WNT9B, ZC3H14, ZDHHC21, ZFAND5, ZNF462, ZNF770

Column: mmc4.xlsx-Genes_in_HS_A_compartment_state-Unnamed_1
Caption: Supplementary Table 4
Genes (195): ACTC1, ADAMTSL1, AFG2B, APBA1, AQR, ARGLU1, ARHGAP5, ATOSA, ATP5PF, AVEN, BMP4, BNC2, BPIFC, BRD10, CARNMT1, CCDC196, CD274, CDC27, CDIN1, CDKN2A, CDKN2B, CEMIP2, CER1, CFAP144, CFAP57, CFAP95, CLDN17, CLDN8, COCH, COXFA4L3, CRHR1, CTXN2, CYP19A1, DACH1, DAOA, DCT, DIAPH3, DIO2, DMRT1, DPH6, DUOX1, DUOX2, DUOXA1, DUOXA2, EBF1, EFNB2, ELAVL2, EMC7, EPB41L4B, FAM216B, FBN1, FBXO7, FGF14, FGF9, FLRT2, FMN1, FOXA1, FREM1, FUT8, GABBR2, GABPA, GALC, GATM, GJD2, GLDN, GLIS3, GNAQ, GNB5, GOSR2, GPC6, GPHN, GPR65, GREM1, GRIK1, HACD4, HS6ST3, HUNK, ITGB3, ITGBL1, KCNIP1, KCNK10, KLF12, KRTAP19-8, LCP2, LINGO2, LMO7, LPAR1, LRFN5, LRRN2, LURAP1L, MAMDC2, MAPT, MBIP, MDGA2, MEIS2, MICU2, MLLT3, MSANTD3, MSANTD3-TMEFF1, MTAP, MUSK, MYEF2, MYL4, MYO16, MYO5C, NALCN, NALF1, NANOGP8, NCAM2, NFASC, NKX2-1, NKX2-8, NPAS3, NR4A3, NRXN3, OBI1, OLFM4, ONECUT1, PABIR1, PALM2AKAP2, PAX9, PCDH17, PCDH8, PCDH9, PCSK5, PDCD1LG2, PGBD4, PIP5K1B, PLGRKT, PLPPR1, POU4F1, PPP3R2, PRIMA1, PRKD1, PRUNE2, PTPN21, PTPN3, PTPRD, PUM3, PYGO1, RANBP6, RASGRP1, RFK, RFX3, RGS6, RORB, RPRML, RRAGA, RTCB, RTN1, RYR3, SAMSN1, SAXO1, SCEL, SCFD1, SCG5, SH3GL2, SIAH3, SLC12A1, SLC24A2, SLC24A5, SLC25A21, SLITRK1, SLITRK5, SMARCA2, SORBS2, SPPL2C, SPRED1, STH, STX17, STXBP6, TEK, TEX10, TIMP3, TJP2, TLE1, TLE4, TMC1, TMCO5A, TMEFF1, TMEM215, TMEM252, TMPRSS15, TNFRSF19, TNFSF11, TRPM3, TTC6, VLDLR, WNT3, WNT9B, ZC3H14, ZDHHC21, ZFAND5, ZNF462, ZNF770

Column: mmc4.xlsx-Genes_in_HS_TADs-Table_S4_Gene_lists_associated_with_human-specific_A_compartments_TADs_and_PEIs
Caption: Supplementary Table 4
Genes (767): ABCC10, ABHD16A, ACAD10, ACADL, ACADM, ACD, ACOXL, ADAMTS14, ADAT2, ADM, ADRA2B, AFF3, AFG2B, AGA, AGER, AGPAT1, AIF1, AIFM2, AIFM3, ALDH2, AMPD3, ANKHD1, ANKHD1-EIF4EBP3, ANKRD30A, ANKRD36C, APBB3, APEX1, APOL1, APOL2, APOL3, APOL4, APOL5, APOM, AQP7B, ARHGEF2, ARHGEF39, ARHGEF40, ARID5A, ARL5C, ASH1L, ASTL, ASXL1, ATF6B, ATP6V1F, ATP6V1G2, ATXN2, BAG6, BBS5, BCL2L10, BCL2L11, BET1, BGLAP, BICRAL, BLOC1S6, BNC2, BPIFA1, BPIFA2, BPIFA3, BPIFB1, BPIFB2, BPIFB3, BPIFB4, BPIFB6, BRAP, BTF3L4, BTNL2, BUB1, C16orf86, C2, C20orf203, C4A, C4B, C4orf51, C6orf47, CA9, CAAP1, CACNB1, CALCR, CALU, CARMIL2, CBX1, CC2D1B, CCBE1, CCDC107, CCDC116, CCDC136, CCIN, CCNB1IP1, CCND2, CCR4, CD14, CD72, CD8A, CD8B, CDC27, CDH1, CDH2, CDH3, CDK12, CDK5RAP3, CENPT, CEP250, CER1, CFAP210, CFB, CHD8, CHMP3, CHRNA9, CHST10, CHTF8, CIAO1, CLDN20, CLIC1, CLK2, CLTA, CNPY3, COBL, COG8, COL1A2, COMMD7, COPZ2, COXFA4L3, CPS1, CRACR2A, CREB3, CRIP3, CRKL, CRTAP, CSNK2B, CTCF, CTRL, CUL7, CUL9, CWC25, CXXC5, CYP21A2, CYSTM1, DAP3, DDAH2, DDC, DDX28, DDX39B, DENND5A, DERPC, DLK2, DMRTA1, DMXL2, DNAJC18, DND1, DNMT3B, DNPH1, DPEP2, DPEP2NB, DPEP3, DUOX1, DUOX2, DUOXA1, DUOXA2, DUS2, DUSP2, DXO, DYNC2I1, ECSCR, EDC4, EDDM3A, EDDM3B, EDNRA, EFCAB13, EFCAB8, EGFL8, EHMT2, EIF3D, EIF4EBP2, EIF4EBP3, ELAVL2, EML5, EMSY, ENKD1, ENTREP3, EPS15, ERBB2, ERBB4, ERICH2, ERP29, ESRP2, ESYT2, FAHD2A, FAM221B, FAM246A, FASTKD1, FBXL2, FBXL20, FBXO47, FDPS, FGF23, FIGNL1, FKBPL, FLNC, FLRT2, FOXRED2, FREM1, FZD8, GAD1, GALC, GARIN1A, GARIN1B, GATM, GBA1, GBA2, GCLC, GDF5, GFOD2, GLB1, GLIPR2, GLMP, GNB5, GNE, GNG11, GNGT1, GNMT, GOLT1B, GON4L, GPANK1, GPAT2, GPR65, GPSM3, GRB10, GRB7, GRHPR, GRIP1, GSDMA, GSDMB, GVQW3, HARS1, HARS2, HAS3, HBEGF, HCN3, HECTD4, HELB, HIC2, HILPDA, HINT2, HIVEP2, HLA-DQA1, HLA-DQA2, HLA-DQB1, HLA-DQB2, HLA-DRA, HLA-DRB1, HLA-DRB5, HNRNPC, HOXB1, HOXB2, HOXB3, HOXB4, HOXB5, HOXB6, HOXB7, HOXB8, HOXB9, HRCT1, HSPA1A, HSPA1B, HSPA1L, HTR1B, IAPP, IFT74, IGIP, IK, IKZF3, IMMT, IMPDH1, IMPG1, IPO7, IRAK3, IRF5, ITGB3, ITPRIPL1, IZUMO3, KANSL1L, KCND2, KCNIP3, KCNK10, KCP, KDM3A, KHDC4, KIF3B, KIZ, KLC4, KLHDC3, KLHL22, KLHL31, KLHL33, KLHL41, KPNB1, KRT10, KRT12, KRT13, KRT14, KRT15, KRT16, KRT17, KRT19, KRT20, KRT222, KRT23, KRT24, KRT25, KRT26, KRT27, KRT28, KRT31, KRT32, KRT33A, KRT33B, KRT34, KRT35, KRT36, KRT37, KRT38, KRT39, KRT40, KRT9, KRTAP1-1, KRTAP1-3, KRTAP1-4, KRTAP1-5, KRTAP16-1, KRTAP17-1, KRTAP2-1, KRTAP2-2, KRTAP2-3, KRTAP2-4, KRTAP29-1, KRTAP3-1, KRTAP3-2, KRTAP3-3, KRTAP4-1, KRTAP4-11, KRTAP4-12, KRTAP4-16, KRTAP4-2, KRTAP4-3, KRTAP4-4, KRTAP4-5, KRTAP4-6, KRTAP4-7, KRTAP4-8, KRTAP4-9, KRTAP9-1, KRTAP9-2, KRTAP9-3, KRTAP9-4, KRTAP9-6, KRTAP9-7, KRTAP9-8, KRTAP9-9, KYNU, LAMTOR2, LANCL1, LASP1, LASP1NB, LCAT, LCTL, LEO1, LIMS3, LIMS4, LLPH, LMNA, LOC112267897, LOC647264, LONRF2, LRP1B, LRRC19, LRRC20, LRRC32, LRRC3C, LRRC46, LRRC73, LRRC74B, LSM2, LSM6, LST1, LTA, LTB, LY6G5B, LY6G5C, LY6G6C, LY6G6D, LY6G6F, LY6G6F-LY6G6D, LYSMD2, LZTR1, MAL, MALL, MAP2K1, MAPK1, MAPK6, MAPKAPK5, MC4R, MEA1, MED1, MED15, MEI4, MELK, METTL17, METTL2B, METTL3, METTL5, MEX3A, MIEN1, MLIP, MPIG6B, MRPL10, MRPL2, MRPL35, MRPS5, MSH4, MSH5, MSMP, MSTO1, MTLN, MYH9, MYL1, MYL4, MYO3B, MZB1, NAA25, NCAPG2, NCAPH, NCR3, NDRG2, NDUFA2, NEIL3, NELFE, NEU1, NEURL3, NEUROD2, NFATC3, NFE2L1, NFKBIL1, NIP7, NKIRAS1, NKX2-2, NKX2-4, NMS, NODAL, NOL4L, NOTCH4, NPAS2, NPEPPS, NPFFR1, NPHP1, NPR2, NR1D2, NRDC, NRG2, NRIP3, NRN1L, NSUN7, NUTF2, OPN1SW, OR10G3, OR11H1, OR13J1, OR2S2, OR4M2, OR4M2B, OR4N4, OR5AU1, OR6S1, ORMDL3, OSBPL7, OSBPL9, OSGEP, OTOGL, P2RX6, PALD1, PAQR6, PARD6A, PARP11, PARP2, PAWR, PAX5, PBX2, PCDH17, PCDH9, PCGF2, PDF, PDYN, PEX3, PEX39, PEX6, PFDN1, PGAP3, PHETA1, PHOSPHO2, PI4KA, PIP4K2B, PIP4P1, PKLR, PLA2G15, PLAA, PLAGL2, PLGLB1, PLXDC1, PMF1, PMF1-BGLAP, PNMT, PNP, PNPO, POFUT1, POLH, POLR1C, POTEB, POTEB3, POU4F2, PPA1, PPARGC1A, PPIG, PPIL2, PPM1F, PPP1R12A, PPP1R1B, PPP2R5D, PPT2, PRF1, PRMT7, PRMT8, PROB1, PROM2, PRPH2, PRR15L, PRRC2A, PRRT1, PRRT4, PSD2, PSKH1, PSMB10, PSMB3, PTCRA, PTK7, PTPN11, PTPN21, PTPRN2, PURA, PYROXD1, RAB25, RAB2B, RAB3B, RABGGTB, RANBP10, RBFOX2, RBM47, RECK, RECQL, REELD1, REEP1, RGP1, RGPD1, RHOH, RIMBP3C, RIPOR1, RIT1, RMND5A, RNASE1, RNASE10, RNASE11, RNASE12, RNASE13, RNASE2, RNASE3, RNASE6, RNASE7, RNASE8, RNASE9, RNF103, RNF103-CHMP3, RNF38, RNF5, RPE, RPGRIP1, RPL19, RPL23, RPL4, RPL6, RPL7L1, RRP36, RUSC1, RXFP4, SALL2, SAPCD1, SAR1A, SBF2, SCAF8, SCAMP3, SCARF2, SCG3, SCRN2, SCUBE2, SDF2L1, SEMA4A, SERPIND1, SGPL1, SH2B3, SHF, SIRPA, SIRPB1, SIRPD, SIRPG, SIT1, SKAP1, SKIC2, SLC10A7, SLC12A4, SLC22A7, SLC23A1, SLC25A44, SLC28A2, SLC30A4, SLC35A4, SLC35B3, SLC39A2, SLC44A4, SLC44A5, SLC7A4, SLC7A6, SLC7A6OS, SLCO1A2, SMAD6, SMARCE1, SMG5, SMIM33, SMPD3, SNAP29, SNAPC5, SNRNP200, SNTB2, SNX11, SORD, SP2, SP5, SP6, SPAAR, SPAG8, SPATA24, SPATA7, SPMAP1, SPMIP1, SPX, SQOR, SRA1, SRF, SSB, SSR2, ST6GALNAC3, ST6GALNAC5, STAC2, STARD3, STARD7, STING1, STK35, SUN5, SUPT16H, SUSD5, SWAP70, SYT11, TANGO6, TBATA, TBCC, TBKBP1, TBX21, TCAP, TEK, TEKT4, TENM3, TEP1, TERB2, TESK1, TFAP2A, TFPI2, THAP11, THAP12, THAP7, THRB, TIAM2, TIGAR, TIPIN, TJAP1, TLN1, TMBIM4, TMCO6, TMEM116, TMEM127, TMEM191C, TMEM253, TMEM41B, TMEM79, TMEM8B, TMOD2, TMOD3, TMPPE, TNF, TNPO3, TNXB, TOP3B, TOX4, TPM2, TPPP2, TRAFD1, TRIM43, TRIM43B, TRIM71, TSACC, TSBP1, TSNAXIP1, TTBK1, TTC29, TTC39A, TTC5, TTC8, TUSC1, TXN2, TXNDC12, TYSND1, UBE2D2, UBE2L3, UBQLN4, UBR3, UQCC1, UTP4, VARS1, VEGFC, VHLL, VPS4A, VWA7, WDR55, WEE1, WHR1, XPO5, XRN2, YDJC, YIPF3, YPEL1, YY1AP1, ZBTB12, ZC3H14, ZCCHC7, ZDHHC21, ZFP90, ZFYVE9, ZMAT2, ZNF143, ZNF2, ZNF219, ZNF248, ZNF25, ZNF318, ZNF33A, ZNF37A, ZNF514, ZNF74, ZNF827, ZNF892, ZPBP2, ZWILCH

Column: mmc4.xlsx-Genes_in_HS_TADs-Unnamed_1
Caption: Supplementary Table 4
Genes (765): ABCC10, ABHD16A, ACAD10, ACADL, ACADM, ACD, ACOXL, ADAMTS14, ADAT2, ADM, ADRA2B, AFF3, AFG2B, AGA, AGER, AGPAT1, AIF1, AIFM2, AIFM3, ALDH2, AMPD3, ANKHD1, ANKHD1-EIF4EBP3, ANKRD30A, ANKRD36C, APBB3, APEX1, APOL1, APOL2, APOL3, APOL4, APOL5, APOM, ARHGEF2, ARHGEF39, ARHGEF40, ARID5A, ARL5C, ASH1L, ASTL, ASXL1, ATF6B, ATP6V1F, ATP6V1G2, ATXN2, BAG6, BBS5, BCL2L10, BCL2L11, BET1, BGLAP, BICRAL, BLOC1S6, BNC2, BPIFA1, BPIFA2, BPIFA3, BPIFB1, BPIFB2, BPIFB3, BPIFB4, BPIFB6, BRAP, BTF3L4, BTNL2, BUB1, C16orf86, C2, C20orf203, C4A, C4B, C4orf51, C6orf47, CA9, CAAP1, CACNB1, CALCR, CALU, CARMIL2, CBX1, CC2D1B, CCBE1, CCDC107, CCDC116, CCDC136, CCIN, CCNB1IP1, CCND2, CCR4, CD14, CD72, CD8A, CD8B, CDC27, CDH1, CDH2, CDH3, CDK12, CDK5RAP3, CENPT, CEP250, CER1, CFAP210, CFB, CHD8, CHMP3, CHRNA9, CHST10, CHTF8, CIAO1, CLDN20, CLIC1, CLK2, CLTA, CNPY3, COBL, COG8, COL1A2, COMMD7, COPZ2, COXFA4L3, CPS1, CRACR2A, CREB3, CRIP3, CRKL, CRTAP, CSNK2B, CTCF, CTRL, CUL7, CUL9, CWC25, CXXC5, CYP21A2, CYSTM1, DAP3, DDAH2, DDC, DDX28, DDX39B, DENND5A, DERPC, DLK2, DMRTA1, DMXL2, DNAJC18, DND1, DNMT3B, DNPH1, DPEP2, DPEP2NB, DPEP3, DUOX1, DUOX2, DUOXA1, DUOXA2, DUS2, DUSP2, DXO, DYNC2I1, ECSCR, EDC4, EDDM3A, EDDM3B, EDNRA, EFCAB13, EFCAB8, EGFL8, EHMT2, EIF3D, EIF4EBP2, EIF4EBP3, ELAVL2, EML5, EMSY, ENKD1, ENTREP3, EPS15, ERBB2, ERBB4, ERICH2, ERP29, ESRP2, ESYT2, FAHD2A, FAM221B, FAM246A, FASTKD1, FBXL2, FBXL20, FBXO47, FDPS, FGF23, FIGNL1, FKBPL, FLNC, FLRT2, FOXRED2, FREM1, FZD8, GAD1, GALC, GARIN1A, GARIN1B, GATM, GBA1, GBA2, GCLC, GDF5, GFOD2, GLB1, GLIPR2, GLMP, GNB5, GNE, GNG11, GNGT1, GNMT, GOLT1B, GON4L, GPANK1, GPAT2, GPR65, GPSM3, GRB10, GRB7, GRHPR, GRIP1, GSDMA, GSDMB, GVQW3, HARS1, HARS2, HAS3, HBEGF, HCN3, HECTD4, HELB, HIC2, HILPDA, HINT2, HIVEP2, HLA-DQA1, HLA-DQA2, HLA-DQB1, HLA-DQB2, HLA-DRA, HLA-DRB1, HLA-DRB5, HNRNPC, HOXB1, HOXB2, HOXB3, HOXB4, HOXB5, HOXB6, HOXB7, HOXB8, HOXB9, HRCT1, HSPA1A, HSPA1B, HSPA1L, HTR1B, IAPP, IFT74, IGIP, IK, IKZF3, IMMT, IMPDH1, IMPG1, IPO7, IRAK3, IRF5, ITGB3, ITPRIPL1, IZUMO3, KANSL1L, KCND2, KCNIP3, KCNK10, KCP, KDM3A, KHDC4, KIF3B, KIZ, KLC4, KLHDC3, KLHL22, KLHL23, KLHL31, KLHL33, KLHL41, KPNB1, KRT10, KRT12, KRT13, KRT14, KRT15, KRT16, KRT17, KRT19, KRT20, KRT222, KRT23, KRT24, KRT25, KRT26, KRT27, KRT28, KRT31, KRT32, KRT33A, KRT33B, KRT34, KRT35, KRT36, KRT37, KRT38, KRT39, KRT40, KRT9, KRTAP1-1, KRTAP1-3, KRTAP1-4, KRTAP1-5, KRTAP16-1, KRTAP17-1, KRTAP2-1, KRTAP2-2, KRTAP2-3, KRTAP2-4, KRTAP29-1, KRTAP3-1, KRTAP3-2, KRTAP3-3, KRTAP4-1, KRTAP4-11, KRTAP4-12, KRTAP4-16, KRTAP4-2, KRTAP4-3, KRTAP4-4, KRTAP4-5, KRTAP4-6, KRTAP4-7, KRTAP4-8, KRTAP4-9, KRTAP9-1, KRTAP9-2, KRTAP9-3, KRTAP9-4, KRTAP9-6, KRTAP9-7, KRTAP9-8, KRTAP9-9, KYNU, LAMTOR2, LANCL1, LASP1, LASP1NB, LCAT, LCTL, LEO1, LIMS3, LIMS4, LLPH, LMNA, LOC102724197, LONRF2, LRP1B, LRRC19, LRRC20, LRRC32, LRRC3C, LRRC46, LRRC73, LRRC74B, LSM2, LSM6, LST1, LTA, LTB, LY6G5B, LY6G5C, LY6G6C, LY6G6D, LY6G6F, LY6G6F-LY6G6D, LYSMD2, LZTR1, MAL, MALL, MAP2K1, MAPK1, MAPK6, MAPKAPK5, MC4R, MEA1, MED1, MED15, MEI4, MELK, METTL17, METTL2B, METTL3, METTL5, MEX3A, MIEN1, MLIP, MPIG6B, MRPL10, MRPL2, MRPL35, MRPS5, MSH4, MSH5, MSMP, MSTO1, MTLN, MYH9, MYL1, MYL4, MYO3B, MZB1, NAA25, NCAPG2, NCAPH, NCR3, NDRG2, NDUFA2, NEIL3, NELFE, NEU1, NEURL3, NEUROD2, NFATC3, NFE2L1, NFKBIL1, NIP7, NKIRAS1, NKX2-2, NKX2-4, NMS, NODAL, NOL4L, NOTCH4, NPAS2, NPEPPS, NPFFR1, NPHP1, NPR2, NR1D2, NRDC, NRG2, NRIP3, NRN1L, NSUN7, NUTF2, OPN1SW, OR10G3, OR11H1, OR13J1, OR2S2, OR4M2, OR4M2B, OR4N4, OR5AU1, OR6S1, ORMDL3, OSBPL7, OSBPL9, OSGEP, OTOGL, P2RX6, PALD1, PAQR6, PARD6A, PARP11, PARP2, PAWR, PAX5, PBX2, PCDH17, PCDH9, PCGF2, PDF, PDYN, PEX3, PEX39, PEX6, PFDN1, PGAP3, PHETA1, PHOSPHO2, PI4KA, PIP4K2B, PIP4P1, PKLR, PLA2G15, PLAA, PLAGL2, PLGLB1, PLXDC1, PMF1, PMF1-BGLAP, PNMT, PNP, PNPO, POFUT1, POLH, POLR1C, POTEB, POTEB3, POU4F2, PPA1, PPARGC1A, PPIG, PPIL2, PPM1F, PPP1R12A, PPP1R1B, PPP2R5D, PPT2, PRF1, PRMT7, PRMT8, PROB1, PROM2, PRPH2, PRR15L, PRRC2A, PRRT1, PRRT4, PSD2, PSKH1, PSMB10, PSMB3, PTCRA, PTK7, PTPN11, PTPN21, PTPRN2, PURA, PYROXD1, RAB25, RAB2B, RAB3B, RABGGTB, RANBP10, RBFOX2, RBM47, RECK, RECQL, REELD1, REEP1, RGP1, RGPD1, RHOH, RIMBP3C, RIPOR1, RIT1, RMND5A, RNASE1, RNASE10, RNASE11, RNASE12, RNASE13, RNASE2, RNASE3, RNASE6, RNASE7, RNASE8, RNASE9, RNF103, RNF103-CHMP3, RNF38, RNF5, RPE, RPGRIP1, RPL19, RPL23, RPL4, RPL6, RPL7L1, RRP36, RUSC1, RXFP4, SALL2, SAPCD1, SAR1A, SBF2, SCAF8, SCAMP3, SCARF2, SCG3, SCRN2, SCUBE2, SDF2L1, SEMA4A, SERPIND1, SGPL1, SH2B3, SHF, SIRPA, SIRPB1, SIRPD, SIRPG, SIT1, SKAP1, SKIC2, SLC10A7, SLC12A4, SLC22A7, SLC23A1, SLC25A44, SLC28A2, SLC30A4, SLC35A4, SLC35B3, SLC39A2, SLC44A4, SLC44A5, SLC7A4, SLC7A6, SLC7A6OS, SLCO1A2, SMAD6, SMARCE1, SMG5, SMIM33, SMPD3, SNAP29, SNAPC5, SNRNP200, SNTB2, SNX11, SORD, SP2, SP5, SP6, SPAAR, SPAG8, SPATA24, SPATA7, SPMAP1, SPMIP1, SPX, SQOR, SRA1, SRF, SSB, SSR2, ST6GALNAC3, ST6GALNAC5, STAC2, STARD3, STARD7, STING1, STK35, SUN5, SUPT16H, SUSD5, SWAP70, SYT11, TANGO6, TBATA, TBCC, TBKBP1, TBX21, TCAP, TEK, TEKT4, TENM3, TEP1, TERB2, TESK1, TFAP2A, TFPI2, THAP11, THAP12, THAP7, THRB, TIAM2, TIGAR, TIPIN, TJAP1, TLN1, TMBIM4, TMCO6, TMEM116, TMEM127, TMEM191C, TMEM253, TMEM41B, TMEM79, TMEM8B, TMOD2, TMOD3, TMPPE, TNF, TNPO3, TNXB, TOP3B, TOX4, TPM2, TPPP2, TRAFD1, TRIM43, TRIM43B, TRIM71, TSACC, TSBP1, TSNAXIP1, TTBK1, TTC29, TTC39A, TTC5, TTC8, TUSC1, TXN2, TXNDC12, TYSND1, UBE2D2, UBE2L3, UBQLN4, UBR3, UQCC1, UTP4, VARS1, VEGFC, VHLL, VPS4A, VWA7, WDR55, WEE1, WHR1, XPO5, XRN2, YDJC, YIPF3, YPEL1, YY1AP1, ZBTB12, ZC3H14, ZCCHC7, ZDHHC21, ZFP90, ZFYVE9, ZMAT2, ZNF143, ZNF2, ZNF219, ZNF248, ZNF25, ZNF318, ZNF33A, ZNF37A, ZNF514, ZNF74, ZNF827, ZPBP2, ZWILCH
